Paper: PMC10174082
Source: Rummagene, which extracts columns of genes from supplementary tables. Genes are given as human symbols even where the study used another organism, and not in the table's order.

Column: CAC2-43-615-s001.xlsx-Table_S2-Unnamed_4
Caption: data from our cells (LY2 vs. MCF7 and T347 vs. MCF7) [4] (Supplementary Table **S1**)  Supplementary Materials  Click here for additional data file
Genes (645): GBA2, SRRD, AFAP1L2, EPPK1, SLC7A5, AFAP1, GADD45G, CBY1, TP53RK, EGLN3, NF2, HAPSTR1, SNRNP70, CHD8, MFSD11, TOR1AIP1, CORO1B, SLC37A1, TNFRSF10A, SEC16A, ERBB3, OAZ2, ABHD15, SYS1, CAMSAP1, KRABD3, SQLE, HTT, MYC, THUMPD3, SULF2, ALG12, KIAA0232, CCPG1, CUL7, MGAT2, ERCC5, LRFN1, PPP1R3B, CSTF2T, SIRAL2, SOS2, ZFP62, ATP2B1, LSG1, CDC42EP4, ZNF219, TJP2, CFAP92, PTPN12, RHOB, YLPM1, EXT2, ATF4, NR2F2, BCAS1, CCNL1, YWHAG, UBE2O, ARHGAP24, NSRP1, PHF12, RAB3IL1, CCDC149, POGK, ST6GALNAC2, MYH14, CDK12, MANBA, MCAT, PPL, USP32, SLC9A3, PDRG1, ZNRF1, LMO4, KMT2B, MSH6, MRFAP1, PPM1D, MAML1, CFAP97, TEX19, ATP11A, CYFIP2, RIPOR3, PARP14, TGFB2, PCNT, TM7SF3, LRRC14, TPCN2, HECTD1, VEZT, MTMR3, NCOA1, PURB, PLEC, TENT4B, TNK1, ASB8, PCDHA3, ZNF75A, PLEKHA1, WWP2, ACTB, JUNB, NKTR, BTG1, SLC25A25, ZNF263, FZD7, UTP3, HSDL1, ADGRB1, FZR1, POLR1D, TSC22D1, ZMYND8, UBAP2L, FAM193B, SLC30A1, HNRNPU, RAPGEF3, NSD1, UBE3A, MYORG, NETO2, DCAF5, PDPR, POLE, LRP10, TFIP11, IL4R, ZNF211, TACC3, GRIN1, DIS3L2, SCX, SETX, SYT12, P2RY6, LRRFIP1, MAN1A2, SLC25A29, KIAA1671, CPAMD8, RNF20, NAA60, POGZ, KRT8, MRGBP, KDM4B, RBM12B, SOX12, GLG1, SMARCE1, INCENP, SDE2, ZC3H7B, SEPHS1, LSR, NCOR2, PGGHG, GOLGB1, SLC25A30, EEF1A2, PML, MAST4, SCAF1, NIPBL, ZNF316, ZNF514, SETDB1, CSNK1D, TSEN54, OGA, LETM1, ASPHD1, SARM1, TBC1D9B, BICD1, DCLRE1C, ZNRF3, FLYWCH1, RIC8B, CHAF1A, CEP152, MPHOSPH10, NAT9, IST1, MAGED2, RNF223, OTUD7B, PLXNA2, JPH3, ZNF202, KAT6B, UBN1, DBF4, ZNF275, YY1, RPS6KB1, APOL2, RSPRY1, TBC1D30, TUBB4B, LMNA, ZNF862, EPN1, PXMP4, ABLIM3, C3orf38, TSFM, ZNF497, ZNF524, TAPT1, SPATA13, PIK3CA, WDR33, TMEM168, NCOR1, COMMD5, LPIN3, TSPYL2, MED13L, IQCE, ZDHHC5, TNFRSF11A, TET3, C6orf132, NMT1, CANT1, IRX2, MAP7D3, ZHX3, ZIC1, PODXL2, N4BP3, RNF168, PTGER4, GOSR1, LARP4, MAP2K7, PRICKLE4, TXLNA, CCSER1, MTMR12, PRRC2B, USP6NL, ADGRD2, BMP1, OGFRL1, RGS16, SREK1, RABEP1, ZRSR2, TPBG, VPS39, UBC, TNRC6B, MLYCD, MNX1, ZBTB7A, SHISA9, IRF2BP2, POC1A, CTCF, MAP3K13, RIOX1, MYO6, H1-0, ARHGEF28, DIDO1, PTPRF, SLC35H1, FRMD4A, ZNF317, TMED1, MRTO4, DYNLL2, ZNF786, PIK3R1, DEDD2, ACBD3, MIDEAS, DDX20, ADIPOR2, OSBPL2, KIF1C, CASKIN1, NSD2, NACA, TECPR2, MYO18A, GOLGA5, NFE2L1, NRDE2, BAHCC1, CACNB1, KCNMB4, STK11, FOXK2, EPB41L2, SNX21, AKAP13, PBX1, XPC, SH3RF1, ANKRD11, MMP17, SLC9D1, NKAPD1, RNF34, PPIL2, SFN, PHLDA3, FYCO1, HDGFL3, ST3GAL5, CTBP1, ZFHX3, GIGYF1, NPAS1, ZC3H10, DNAAF10, RAF1, NUP50, DLX1, RASSF8, TRAP1, CCNO, RGP1, REXO1, SLC35E1, DHTKD1, TRIM33, SNAP47, ZSWIM9, DPF1, LEMD3, ENC1, CAPN15, STK16, PDE7A, ZKSCAN5, TRIM52, ARID1A, SIN3A, PTCD1, GPATCH2, EXOC7, TAOK3, CD44, CACNG4, CDK5RAP2, LRFN4, RBM23, FBXL19, FAM171A2, MAZ, STARD7, MICAL3, KBTBD2, ARMCX6, TERF2, TMEM242, TOB2, INPP1, SEMA3C, DCBLD1, EGR1, EVI5L, NUDT9, IFT54, MTHFSD, TAF1C, NAB2, CCM2, CDR2L, FAM111A, MED11, TSC1, CEP250, CBX8, DPH1, SMURF1, ITPRIPL2, XRCC3, USP47, SYK, ATXN1L, PLEKHF2, SPOUT1, HIP1R, IL17RA, BLTP3A, DSP, ZHX1, MYO9B, CABIN1, ZNF703, ZNF821, EEF2, RNF145, ING5, STK10, RNF215, USP54, STARD10, COPS6, CACNA1D, SRRM3, TANC2, ERCC6L2, ZNF620, LRRC3, SMARCA4, FBXO28, RABGEF1, FZD6, JADE2, ZC3H13, WDR26, MYO10, ATG2A, DDX46, UPF2, SKI, ORAI2, AKAP8, PRR15L, OXSR1, SRRM2, RNPEPL1, HDHD3, ARV1, TCHH, FASTKD5, TELO2, ZNF326, SGMS1, JUND, FOXA1, EIF4G1, CDK9, PRR12, HSPBAP1, MARVELD3, PKD1, ARRB1, ASB6, ABL2, ZSWIM6, C9orf78, RRAGC, KDM2B, NIN, PCDHAC2, CHST12, SAFB2, PCBP4, IRX3, KLHL36, GNAS, NPB, ST14, PINK1, SPC24, NFX1, RCL1, NIPAL3, MBTPS1, OBSL1, NCOA7, CELSR1, RPTOR, ESS2, ANKRD10, IGF2R, NFE2L2, PVR, JUN, ANKRD12, PIP5K1C, MACROH2A1, ARHGEF10L, PLXNB2, CCDC50, GEN1, TMEM250, SETD1B, INHBB, PCDHA13, ZNF639, TPM1, KATNIP, FANCA, KAT6A, CTTNBP2NL, ARHGAP29, BPTF, L3MBTL2, PICK1, PTGFRN, STC2, PINX1, DYRK1A, ZFP1, KDM2A, IGSF9, SRCAP, CCDC88C, PHF3, JDP2, MAN2B2, ELF3, EIF3A, HSPA4, RTL5, RNASEH2C, MAP3K9, AGAP1, EPS8L2, SPART, CIZ1, WDR20, NUMA1, POMGNT2, ZNHIT6, DHX38, U2AF2, PRLR, FAM120AOS, CAVIN1, CBX4, JARID2, ARFGEF3, PDP1, MRTFB, NFIC, SLMAP, PPP1R9A, TNS2, CUL1, CHD9, FKBP10, PAN3, CTSD, AFDN, AARS2, RALBP1, DDIT4, LDLRAP1, SLC35E2B, POMT2, CYBC1, ERICH1, ZFYVE1, ITSN2, SOBP, ARIH1, BCOR, ZNF609, GPATCH4, CNOT12, CRACDL, PCBP1, NCLN, DBN1, TCTN1, DBR1, CACTIN, TSC22D2, YWHAZ, ZBED1, ARID1B, ALKBH2, ANAPC2, DUSP3, CSNK1G2, C1orf159, CCDC66, MECP2, TNK2, CMC2, SHANK2, EIF3B, CDK6, CLDN4, ZMYND19, TRANK1, SYMPK, GJD3, HS1BP3, TSPAN14, SRGAP2, LONRF2, CHST10, PURA, MRNIP, CREBBP, BAG3, PLEKHG3, EPB41, MARK4, THBS1, ZDHHC7, RHPN1, BAG4, GALNT2, ZBTB43, SDK2, USP42, HDAC7, SPECC1, PCDHA8, MBD5, PDXK, PLEKHA6, RGS3, CDC42BPB, URGCP, LDLR, FOXK1, ARIH2, MICALL2, BCL2L1, MGRN1, BCL11B, AFG3L2, BRD9, AP5Z1, GREB1, SPG7, KRCC1, SERPINH1, TSLIG3A, NSD3, CDK13, HELZ2, ALG11, IER2, ZNF507, KDM5B

Column: CAC2-43-615-s001.xlsx-Table_S3-Unnamed_4
Caption: data from our cells (LY2 vs. MCF7 and T347 vs. MCF7) [4] (Supplementary Table **S1**)  Supplementary Materials  Click here for additional data file
Genes (899): ZNF362, KMT2A, KLHDC4, HOXC11, ZNF500, IRF2BP2, TNRC6B, RABL6, HDGF, TCEAL8, JARID2, ABRAXAS2, CRAMP1, RBM33, ADPGK, CIAO1, FHIP1B, TOR1AIP1, SCNN1A, SOX13, CACNG4, CABIN1, EPB41, SNAP47, ZNF696, KBTBD7, SACK1G, SPTBN2, ZNF174, WDR27, TSPAN17, CSTF2T, JAG1, PUS1, ZBTB11, CNTROB, HNRNPA0, UBTF, SIRAL2, NUCLEOLIN, NR2F2, TSC22D4, MARCKS, MAP3K11, DCUN1D2, TACC3, SH3TC1, RGS3, CYBC1, MRTFB, ZFYVE19, TNPO3, IGF2R, ANKMY1, TTYH3, THRA, COX19, ZNF48, ARHGEF4, SPOCK2, GPR39, CAPN15, ARHGEF2, OBSCN, OBSL1, CSPG5, BRWD1, GPRC5A, GLG1, CIRSR, PSMD4, AUTS2, SLX4IP, ANKRD9, SCX, ZNF526, ARHGEF10L, CTBP1, ORMDL3, OGT, GDPGP1, USP6NL, MRTO4, C19orf12, RANBP6, CASKIN1, KRT19, PARP8, PADI2, ANKRD24, PLEKHH3, RNPEPL1, TEAD4, R3HCC1, SLC24A1, KIFC2, ZNF445, MAFK, MECP2, RPTOR, AKAP13, RNF145, EBP, ZNF574, PIGG, NETO2, GFOD1, SLC26A1, CORO2A, GATA2, EPPK1, HSP90AA1, EHBP1L1, PPP1CC, ZC3H18, HECTD1, IKBKB, PGPEP1, FOXK1, IRX3, UBC, CTNND1, CACNB1, MICAL3, SSR1, PTK2, KIF14, FBXO5, PRR15L, ISG20L2, IRX5, LMO4, TRMT61A, SLC38A10, DNAJA4, CDKN2C, RSBN1, UPF2, BRD4, MMP17, PTPRF, CACNA1H, RNASEH2C, CHPF, NSRP1, MATR3, EZR, C1QTNF6, PHKB, MAP3K20, KIF16B, SH3BP2, UGT1A6, RRP36, MCF2L, GOLGA3, RFC1, SEMA4B, EGR1, EXOSC4, PROSER3, USP32, TCEA2, ARMCX1, MESD, TRIOBP, SRGAP1, FAM107B, DIDO1, RAB3GAP1, PELP1, ATXN1L, ULK1, SARM1, KDM4B, CTCF, NDUFB7, GP1BB, DHX34, ZNFX1, LIMA1, AIFM2, CDR2L, BAZ1B, KAT5, WIPI2, CDV3, CHMP6, POLL, ZSCAN2, PPIL2, DNAJC1, NUPR1, HERPUD2, STC2, UBE2Q1, TMEM44, S100P, BRF1, TCEAL3, BOP1, PPP4R3B, TLNRD1, BBC3, ARHGAP35, TAF6L, TMEM203, STX6, CEP89, RHNO1, PDXK, TACO1, PKD1, PKNOX1, SPPL3, PALM3, ANKRD11, TRIR, TTI1, RANBP2, CACFD1, UBALD1, CCDC50, NEU3, HTATSF1, MAP3K9, NACA, AFF4, ZNF548, PRPSAP1, SYNGR2, CCDC6, ZXDC, ZCCHC3, UVSSA, DBN1, PAPOLA, PLEC, LZTR1, ZNF316, TOR1B, TACSTD2, BASP1, BLOC1S4, THAP7, BCL9L, PGP, RALGAPB, USP8, ANKRD18B, ZC3H10, FAM53C, MAGI1, YY2, ZNF746, CLEC16A, RTN4R, RICTOR, TSKU, SLC1A5, HNRNPF, SIN3A, CEP170B, NGRN, CELSR3, ALPK1, NRDE2, SCAF1, MYH14, SRGAP2, TP73, CHD9, PLEKHG3, KANK2, KDM2B, MIEF2, BBX, PRRC1, PTCD1, ZC3H13, KCTD1, CHD3, SGO2, TAF1C, SNX22, UBE2O, MED11, NCOR2, CCDC149, PACS2, SFN, RRS1, MOB2, PLEKHF1, ARHGDIA, MIER2, IGHMBP2, IL4R, MBTPS1, ARHGEF16, DDX6, PWWP2B, DNM2, HEG1, PPP1R26, NHSL1, BOLA1, DAGLB, FAM174B, CCDC142, SLC2A1, AFF1, TKT, TCEAL4, POLR1A, INAFM2, SETD2, MID1IP1, IGFBP5, ZNF282, FASTKD4, PDIA4, BRD8, NTN1, RABGAP1L, ZNF264, SCAP, ZSCAN20, RNF111, NIBAN2, XPO1, ST14, PHLDB1, TOR3A, KDM2A, TMSB4X, ILDR1, TAOK1, ATF7IP, COG8, FYCO1, OGFR, KDELR3, KRT80, UGT1A10, MARCHF9, PITX1, MAGED2, CCDC9B, EGLN2, ANKLE2, CCDC71, ZFP62, WDR33, AEBP2, DENND3, MBP, CELSR1, SPART, WDR45B, ASB8, HGH1, RNF25, MED13L, HMGXB4, PRPF38A, ENDOD1, ARHGEF28, ARIH2, MYO18A, DTX3L, PCDHGA10, RAB40C, BLCAP, TUBB4B, CREBBP, MRPL41, EMP2, RNF166, HPS4, NEK9, TBC1D9, THAP3, C1orf159, AHNAK2, FKRP, NFE2L1, CSNK2A1, TNRC18, DHX38, KLF4, NECTIN1, PDZD8, MAP2K7, ESRP2, HPS6, BCL2L1, CEBPG, KCTD11, GOLPH3, TK2, CDAN1, ING2, MRTFA, MRM3, U2AF2, TELO2, VEGFB, FBXL18, ADGRG1, ITPRIPL2, ZNF451, ABHD11, TBC1D14, GAS2L1, UBE2M, HNRNPU, FAM217B, ARHGEF39, TNS1, SRSF5, SLC9D1, CCNL2, JUND, ARHGAP21, KLF6, ZNF507, FBXL19, RRBP1, FAM193B, MAP3K6, MAZ, HS6ST1, RRAGA, JADE3, ARHGEF12, FZD7, PLEKHM2, TBC1D9B, PLXNB1, SLC52A3, ZHX3, EP400, H2AX, PCBP1, LRWD1, PEX26, RNF24, KCNMB4, RALGAPA2, LTB4R2, EIF4G1, LRRC24, PDF, KNSTRN, DUS2, ADGRA3, PROSER2, PHLDA3, PILRB, ZCCHC14, CYTH3, PLXND1, FOXK2, PEX14, LATS2, VPS37B, TMEM186, PRMT6, TERF2, HMGN4, ARVCF, A4GALT, YLPM1, TGM2, SERTAD2, CCPG1, ZDHHC23, ACTN4, HMGCS1, SLC26A11, CRTC1, PATZ1, WDR26, ANGEL1, CNOT12, PTGFRN, CCDC71L, AGAP1, LRRC14, KIAA1671, MYC, PYM1, N4BP3, SOS1, SEPHS1, PTPN14, MAGEF1, IQSEC1, CEBPD, NIPA1, ZNF142, ZC3H7B, NUP62, SLC37A1, ZNF703, ZBED3, CREBZF, HSPG2, BAMBI, SLC9A3, ZFTRAF1, SLC66A2, AAR2, MYO10, SRCAP, HEATR6, RPL13A, SUMF2, BSDC1, IER2, LDLRAD4, INTS11, HELZ2, SNRK, PARP10, RDH11, LMTK3, TRPS1, TBC1D30, FBRS, CTDP1, TACC2, FBXL15, FAM120AOS, ARF6, MTMR12, MED26, KMT2B, TENT4B, ABHD16B, SPSB2, LPP, DYNLL2, NUDCD3, CANT1, FAM171B, MACF1, ZNF814, SPRED2, SDC1, NUDC, USP1, NFIC, TESMIN, MTMR3, PPP2CA, HSPA14, GSC, ARTN, JAKMIP3, RFXAP, ASB6, KRT8, AGAP3, HIVEP2, POLR1D, RETREG2, SIRT7, LDLRAD2, LDB1, SLC7A5, CBX4, TMEM184A, GATC, ACVR1B, EIF3A, SETD1A, EVPL, ATXN1, BAIAP3, PHF20, SOCS6, RAF1, SMARCA4, TMEM79, IER5, CEBPA, GRIK5, REL, SETX, ZACN, SETD5, ABHD12, GZF1, XXYLT1, ITGA3, PCNX3, PCBP4, CTTN, SLC60A2, JDP2, LRFN4, SPG11, GOLIM4, RTKN2, MFSD12, LARP4, MAST4, DYNC1H1, CSNK1G2, L3MBTL2, PPM1F, SOX12, SLC45A4, SEMA4C, SYNJ2BP, ABHD15, SLC25A36, ZMIZ1, ZSWIM9, ARHGEF17, CENPB, MAVS, KIAA1958, SSH2, SMAD5, CHTOP, NAPG, AARS1, PRRC2B, MCF2L2, C21orf58, TRIM56, PIP5K1C, ELL, ERN1, NSMF, METTL25B, CHMP4B, RHOB, ZNF609, LDOC1, MAPK13, PLK2, ZBTB21, DBNDD2, ZNF449, MRPS26, MTUS1, IGF1R, TARDBP, CBX8, TYW5, EIF3B, LARP4B, TRIM41, VPS39, EEF2, SURF2, MCL1, ANKRD27, VEGFA, DIS3L, BMP1, ENAH, SMOX, RPRD2, NSD1, PBX1, LIMD1, HEXIM1, KIF26A, CHD6, CDH3, RPUSD1, FKBP10, BPNT2, EPHA2, DNAJC11, CPAMD8, SNRNP35, ERCC1, MGAT4A, SLC66A1, OTUD7B, MARK3, ZRANB1, TSPYL1, ZNF652, CSNK1G1, CITED2, PLXNA4, ING5, PURA, CLTCL1, YPEL3, TBC1D2B, CTR9, SMIM7, ZGPAT, KAT6A, KIF13A, RAB27B, HDLBP, USP54, PSCA, C11orf68, CISH, FLNA, HTRA1, ZMYND8, ZC3H6, ZFP36L1, MYO9B, ADAM17, STARD10, AHRR, EXTL3, ORAI2, BRI3BP, ARFGAP1, ZNF263, ING1, QKI, EXOC5, NCKAP1, TNK2, MYH9, IQCE, YY1, TET3, MARVELD3, INHBB, ZFHX3, PMFBP1, TRAPPC9, CSNK1D, SOX4, FBXO41, ARMCX5, FRMD4A, ZNF496, JADE2, TARS2, RPL37, CDC42BPG, KIF3C, SUCO, CLSTN3, SERPINB6, VCF1, AXIN1, FOS, MINDY2, SYBU, TSC22D3, NHERF2, MICALL2, STARD7, TNK1, IKZF5, CPSF7, C6orf141, IL6ST, PLEKHA7, ZDHHC14, ETV6, ELF3, GREB1, TRAF7, PSD4, MAP3K10, SMUG1, BAZ2A, MEGF6, RBM12B, SPRING1, SIX5, SIPA1, BTBD2, YWHAQ, RRP8, EXT2, KLHL36, SRC, SURF6, DYNC2I2, HOMER2, JUNB, CHD8, ITPRIP, WBP1L, DHCR24, FAM20C, ARID1B, RPS6KB1, UQCC3, CABLES1, SPPL2B, HNRNPD, VWA1, KMT2D, ZNF211, EHD1, NR2F6, VPS13D, IRF2BPL, GULP1, MPRIP, MEX3B, SFT2D3, OVCA2, PGRMC2, TRUB2, IER5L, R3HDM2, NCKAP5L, CDC37, MARCKSL1, UAP1L1, AKAP1, THBS1, TSFM, SQSTM1, YPEL2, SHANK2, TRAF5, HNRNPDL, CYTH2, SP3, PRSS8, NBL1, ZNF517, TRIM33, HMGXB3, TMEM129, TMEM259, LSG1, SPTB, NOB1, TTL, MAP3K13, PTPN18, FOXA1, BCLAF3, ERBIN, PLD1, SUMO1, QTRT2, HDHD3, FANCC, TBC1D2, ACTG1, MVB12B, SEPTIN9, PCYOX1, FADS2, ILF3, KIF3B, TEF, CNNM2, MRFAP1, KRT18, TUT7, MPHOSPH8, TIMM17A, MACROH2A1, RAB11FIP4, SLC9A8, LEMD2, SLC35C1, GEMIN7, SMIM12, HOXD8, RRP12, TMED9, FASTKD5, PTPMT1, RND1, EXOC3, CTC1, CLDN4, CLDN3, LRP12, BATF, ZBTB7A, ZFP36L2, PPL, DYRK1A, EPN3, DPH1, TPM1, PRRC2C, MGAT1, GADD45B, ZNRF3, KCNG1, BTG1

Column: CAC2-43-615-s001.xlsx-Table_S6-Supplementary_Table_S6_Multi-omics_integration_MeRIPseq_RNAseq_and_mass_spectrometry_data
Caption: data from our cells (LY2 vs. MCF7 and T347 vs. MCF7) [4] (Supplementary Table **S1**)  Supplementary Materials  Click here for additional data file
Genes (269): ISG20L2, PLEC, DHX38, KDM5B, PTCD1, CHD3, UBC, TRAPPC9, DBN1, CREBBP, NCOR2, TERF2, PBX1, TMED9, FASTKD4, VEZT, NRDE2, TRAF7, SURF6, PUS1, IGF2R, MTMR12, MED13L, CTBP1, U2AF2, MECP2, ITGA3, FAM174B, CTSD, TRIOBP, BAG3, PLEKHF1, STC2, TELO2, SPECC1, HELZ2, EPN1, SEPHS1, CSNK1D, MRFAP1, AKAP1, ST14, RBM12B, EPB41, CHD9, JUND, YWHAZ, RBM33, DDX20, CENPB, SLC7A5, TPM1, SIRAL2, ABLIM3, MICALL2, HTATSF1, TNK2, MYO9B, WDR26, UBE2O, VPS13D, KIF16B, ARRB1, TACC3, STARD10, SRCAP, LDLR, CBX8, LARP4, ASB6, MYH14, EEF2, CASKIN1, RALGAPB, ZMIZ1, CSTF2T, LSG1, FASTKD5, YLPM1, TRIM33, SEMA3C, USP6NL, MAZ, SOX13, STK11, FOXA1, RABGEF1, PTPRF, MRTO4, TSFM, PODXL2, RRAGA, GPATCH2, AFG3L2, MAN1A2, OSBPL2, CBX4, MAP2K7, CELSR1, DYNLL2, DYRK1A, AKAP13, CTCF, ANKRD11, PCBP1, RRS1, NSRP1, ZFTRAF1, RNASEH2C, CHMP6, MICAL3, EPN3, AGAP1, NR2F2, ZFP36L2, PALM3, HSP90AA1, YY1, LRRFIP1, RPTOR, RHOB, GREB1, NACA, MIDEAS, SLC38A10, ATXN1L, MARVELD3, ZNF316, NUP88, SRGAP2, PLEKHG3, RRBP1, ZBTB7A, GLG1, FHIP1B, CCDC50, TOR1B, FOXK1, SFN, SERPINH1, SMARCA4, PPIL2, TNK1, BOP1, CLK3, MRPS26, RAF1, KDM2A, ELF3, WDR33, CSNK1G2, FYCO1, PTGFRN, PTPMT1, SETX, MTUS1, TRIM56, ZHX3, KDM2B, MYO18A, AARS2, JDP2, ZNF48, PAN3, BTBD2, NUP62, PTK2, DAGLB, TOR1AIP1, ZC3H7B, FKBP10, EPB41L2, CABIN1, RRP36, ZFHX3, BRD4, ZNF703, ZNF609, LPP, BCL2L1, HDHD3, RPS6KB1, TACSTD2, STARD7, TSC1, JUNB, KIAA1671, NUMA1, ARIH2, SHANK2, TKT, ARID1B, TBC1D30, BASP1, SMIM12, DNAJC11, CHTOP, NSD1, DIDO1, PPL, PLEKHH3, FOXK2, PRRC2B, MARCKS, PURA, CDR2L, EIF3B, ARHGEF10L, ZC3H13, OTUD7B, EIF4G1, CANT1, CHD8, PWWP2B, MAGED2, TUBB4B, HNRNPA0, N4BP3, TJP2, MAPK13, TRAP1, UPF2, CNOT12, FAM193B, KMT2D, ERCC1, MACROH2A1, NCOR1, ZNF507, NFIC, SCAF1, KLF4, HOMER2, ZMYND8, CEP250, PRR15L, CTTN, ORAI2, BRI3BP, FBXL18, TNRC6B, EXOC3, PHKB, IRF2BP2, MAGI1, KMT2B, HMGCS1, SIN3A, CDK13, RNF145, C11orf68, PCNT, TXLNA, HECTD1, OXSR1, MYH9, USP32, MOB2, CAPN15, CIAO1, HNRNPU, EIF3A, TBC1D9B, VPS39, PDXK, EPPK1, AEBP2, ARHGEF28, SLC1A5
